Paper: PMC2991302
Gene lists read by software from the paper's tables and supplementary files (Rummagene). Names were converted to human gene symbols, whatever the organism studied; row order is not kept.

Column: 1471-2350-11-155.nxml--Unnamed_0
Caption: Allele frequencies of each of the included candidate gene polymorphisms are presented in Table **2**  Weighted allele frequencies of polymorphisms examined in study participants, NHANES III DNA bank (1991-1994)GeneADRB2APOECATCCL5CCR2CRPF2F5FCGR2AFGBGCKRIL1BIL10IL4IL4RITGB3MBL2NOS2ANOS3PON1PPARGSERPINE1TGFB1/B9D2TLR4TNFVDRUnknown
Genes (25): ADRB2, APOE, ITGB3, CAT, MBL2, IL4, F2, CCL5, VDR, TNF, IL4R, FGB, CRP, CCR2, SERPINE1, FCGR2A, F5, IL10, PPARG, IL1B, PON1, NOS2, TLR4, NOS3, GCKR
